Gene lists read by software from the paper's tables and supplementary files (Rummagene). Names were converted to human gene symbols, whatever the organism studied; row order is not kept.

Genes (326): ABHD4, ACER2, ACHE, ADORA2A, AEN, APAF1, APOBEC3C, APOBEC3D, ARC, ARFIP2, ARHGEF39, ARL6IP1, ARPIN-AP3S2, ARPP19, ASB13, ASPM, ATF3, AURKA, BAX, BBC3, BBS10, BLOC1S2, BMP4, BORA, BTBD19, BTBD2, BTG2, BUB1, BUB1B, C19orf81, C1RL, C21orf58, C2orf66, CANT1, CASP3, CCN1, CCN2, CCNB1, CCNB2, CCNE1, CCNE2, CD82, CDC20, CDC25C, CDC42EP1, CDKN1A, CDKN3, CDV3, CEBPB, CENPA, CENPE, CENPF, CEP70, CHAC1, CHURC1-FNTB, CKAP5, CLN8, CLP1, CMBL, CMTM3, CMTM4, CREB3L4, CSRNP1, CUTC, CYFIP2, CYP26B1, CYP4F3, DCAF16, DEPDC1, DEPDC1B, DGKA, DHX32, DIMT1, DLGAP5, DNAI3, DRAM1, DRAXIN, DUOX1, DUSP14, DYNLT4, E2F6, E2F7, ECT2, EEF2KMT, EFNB1, EIF1AD, EIF3CL, EMX1, ENTPD1, EPHA2, EPN3, EPS8L2, FAM219A, FAM86B2, FAS, FBXO44, FDXR, FKTN, GABARAPL1, GADD45A, GADD45G, GDF15, GJB3, GJB5, GNB1L, GNG8, GORASP1, GPR3, GPR87, GPSM2, GRHL3, H1-0, H3C6, H4C3, H6PD, HAS3, HBEGF, HBG2, HES2, HMMR, HSPA4L, HSPB8, HYPK, ICOSLG, IKBIP, IL23A, IMPA2, INKA1, INKA2, INPP1, IQANK1, JMJD7-PLA2G4B, KANK3, KCNAB2, KCNC4, KCNG1, KIF15, KIF18A, KIF20A, KLF6, KLHDC7A, KLHL23, KLRC4-KLRK1, KLRK1, KNSTRN, KTI12, LATS2, LHX2, LHX5, LPIN3, LRP1, LRRC61, LRRCC1, LTC4S, LYNX1, LYPD5, LZTS1, MAFF, MAFG, MAGEA6, MDM2, MEX3D, MMD, MRPS27, MTPN, MYBL1, NADK2, NDC80, NECTIN4, NEK2, NINJ1, NKX1-2, NOMO3, NOVA2, NOXA1, NPIPA7, NPPA, NPPC, NTN1, NUDT18, NUF2, OAF, OR51B4, OXCT2, PANK1, PARD6G, PCK2, PDE9A, PGF, PGPEP1, PHLDA3, PHOSPHO2-KLHL23, PI4K2B, PIDD1, PIF1, PIM2, PLA2G4B, PLAGL1, PLCL2, PLCXD2, PLEKHF1, PLK1, PLK2, PLK3, PLXNB3, POLH, PPM1D, PPOX, PRKAB1, PRMT3, PROM2, PRR11, PRSS22, PSKH1, PSMD5, PSMG4, PSRC1, PSTPIP2, PTAFR, PYCR3, RAB11FIP4, RAB3A, RAB4B, RASL11A, RBM14, RBM38, RCCD1, RELT, RGPD6, RHBDF2, RINL, RIPK4, RND1, RNF19B, RPS10-NUDT3, RPS27L, RRAD, RRAGC, RRM2B, RSRP1, RUMY1, RUMY2, RUMY3, RUMY4, SACK1D, SAXO4, SDC4, SEMA4D, SERPINB5, SERPINC1, SERPINE1, SERTAD1, SESN1, SESN2, SFN, SGO2, SHISA5, SINHCAF, SLC25A11, SLC6A9, SLC7A11, SLX1B, SMN2, SNORC, SNX22, SNX3, SOCS3, SPATA24, SPNS2, SPSB2, SPTLC2, SRBD1, STARD8, STK40, STOX1, STRADB, SULF2, SULT1A4, SUSD3, SUSD6, SYNJ2BP-COX16, SYT8, TAF3, TGFA, THAP12, THEM6, TIGAR, TIPE1, TLR3, TMEM116, TMEM129, TMEM9B, TNFRSF10A, TNFRSF10B, TNFRSF10C, TNFRSF10D, TNFSF9, TOP2A, TP53I3, TP53INP1, TPD52, TRAF4, TRIAP1, TRIB3, TRIM3, TRIM65, TTK, TUBA1A, TXNL4A, UFSP1, ULBP2, UNC5A, UPK3BL1, USP13, VASN, VIM, WDR31, WNT7B, WNT9A, YPEL3, ZFPM1, ZMAT3, ZNF219, ZNF469, ZNF627, ZNF79
Column: 41389_2020_240_MOESM2_ESM.xls-Tab2_5Fu_DMSO_DEG-Tab2_5Fu_vs_DMSO_DEG
Caption: RNA was extracted with RNA extraction kit (Aidlab) according to the manufacturer’s manual. Approximately **1**  Supplemental datasets

Genes (96): AEN, APOBEC3C, ARC, ARL6IP1, ATF3, BAX, BBC3, BBS10, BLOC1S2, BORA, BTBD19, BTG2, CCN2, CD82, CDKN1A, CDKN3, CEBPB, CENPA, CLN8, CMBL, CMTM4, CYFIP2, CYP26B1, CYP4F3, DEPDC1, DGKA, DLGAP5, DRAM1, E2F7, EEF2KMT, EPHA2, EPS8L2, FDXR, GADD45A, GDF15, GJB5, GNB1L, H1-0, HAS3, HES2, HMMR, ICOSLG, INKA2, KCNAB2, KCNG1, KLF6, LATS2, LRP1, LRRCC1, MDM2, MTPN, MYBL1, NINJ1, NPIPA7, NTN1, PANK1, PARD6G, PGF, PHLDA3, PIDD1, PLK2, PLK3, PPM1D, PRKAB1, RINL, RNF19B, RPS27L, RRAD, RRM2B, RUMY4, SDC4, SERPINB5, SERPINE1, SERTAD1, SESN1, SESN2, SFN, SINHCAF, SLC6A9, SPNS2, SULF2, SYT8, TGFA, TIPE1, TLR3, TNFRSF10A, TNFRSF10C, TNFRSF10D, TP53I3, TP53INP1, TPD52, TRAF4, TRIB3, ZFPM1, ZNF469, ZNF79
Column: 41389_2020_240_MOESM2_ESM.xls-Tab3_p53_target_DEGs_5-Fu-Tab3_p53_target_DEGs_5-Fu
Caption: RNA was extracted with RNA extraction kit (Aidlab) according to the manufacturer’s manual. Approximately **1**  Supplemental datasets

Genes (620): ABCA12, ABCG4, ABHD4, ACER2, ACHE, ACSM3, ACTA2, ADAMTS7, ADGRG1, AGRN, AKAP19, AKT2, AMZ2, ANKFY1, ANKRA2, ANKRD37, ANLN, ANXA4, AP3S2, APAF1, APH1A, APOBEC3C, APOBEC3D, AREG, ARHGAP11A, ARHGAP11B, ARL6IP1, ARPC4-TTLL3, ARPIN-AP3S2, ARPP19, ARRDC4, ARVCF, ASCC3, ASF1B, ASPM, ASS1, ASTN2, ATAD2, ATE1, ATF3, ATOSA, AURKA, AURKB, BAIAP2L2, BARD1, BAX, BBC3, BEND3, BIRC5, BLOC1S2, BORA, BTBD19, BTC, BTG2, BUB1, BUB1B, C12orf57, C18orf32, C1GALT1C1, C1QTNF6, C1orf21, C2orf69, C4orf36, CALM2, CAMK2N2, CARHSP1, CASZ1, CCDC134, CCDC28B, CCDC90B, CCNA2, CCNB1, CCNB2, CCNE2, CCNF, CCNG2, CD70, CD82, CDC20, CDC25A, CDC25C, CDC42SE1, CDCA2, CDCA3, CDCA4, CDCA5, CDCA8, CDK2AP1, CDK6, CDKN1A, CDKN2C, CDKN3, CDNF, CDT1, CDV3, CENPA, CENPE, CENPF, CENPI, CENPU, CEP55, CES2, CGB1, CGB7, CGB8, CHAF1A, CHLSN, CHST7, CHTF8, CHURC1-FNTB, CIT, CKAP2, CKAP2L, CKMT1A, CLDN4, CLINT1, CLN8, CLPSL2, CLSPN, CMBL, CNTD1, COMMD9, CORO7, CORO7-PAM16, CPO, CRELD1, CRLF3, CRYM, CSNK1G1, CSPG5, CSTA, CUEDC1, CYFIP2, CYGB, CYP26B1, CYSRT1, DBF4, DCP1B, DDB2, DDIT4, DEPDC1, DGKA, DIABLO, DLGAP5, DLK2, DNAI3, DNAJB2, DNM1, DNMT3B, DONSON, DRAM1, DRAXIN, DTL, DUOX1, DUSP14, DUSP5, DYNLT4, E2F1, E2F2, E2F8, ECHDC2, ECT2, EDEM1, EEPD1, EFNB1, EIF1AD, EIF3CL, EME1, EPHA2, EPHX4, EPS8L2, ERCC6L, ERICH2, ESCO2, ESPL1, EXO1, EZH2, FADS3, FAIM, FAM111A, FAM111B, FAM156B, FAM219A, FAM25A, FAM81A, FAM86B1, FANK1, FAS, FBXO22, FBXO5, FCSK, FDXR, FEN1, FHL2, FKBP6, FOSL1, FOXM1, FOXO3B, FOXRED2, FUCA1, FUS, GABARAPL1, GADD45A, GAS2L3, GDF15, GDPGP1, GINS2, GINS3, GJB5, GMFG, GNG8, GPATCH4, GPATCH8, GPC1, GPR87, GPSM2, GPX1, GRHL3, GRIN2C, GSDMB, GSK3B, GSR, GTF2H2, GTSE1, H2AX, H2BC14, H2BC15, H3C10, H3C6, H4C12, H4C3, H4C5, HAS3, HBA1, HBA2, HES2, HJURP, HMGB2, HMMR, HOGA1, HSPA4L, HYPK, IFIT1, IFIT3, IKBIP, IL12A, ILF2, IMPA2, INCENP, INKA2, INPP1, INPP5D, IQANK1, IQCE, IRF6, ISY1, ISY1-RAB43, ITPK1, ITPKC, IZUMO4, JMJD7-PLA2G4B, KANK3, KAZN, KCNJ18, KCNN4, KDM4B, KDM5B, KHDRBS1, KHK, KIF11, KIF14, KIF15, KIF18A, KIF18B, KIF20A, KIF20B, KIF23, KIF2C, KIF4A, KIFC1, KLF6, KLHDC7A, KLRC3, KLRC4, KNL1, KNSTRN, KPNA2, KRT15, LAMA3, LCN12, LCN15, LEAP2, LGALS7B, LGI4, LIAT1, LMNB1, LOC728392, LPIN3, LRP1, LRP10, LRRC26, LRRC45, LSM4, LYPD3, MAD2L1, MAFF, MAFG, MAGOHB, MAMDC4, MAP2K7, MASTL, MCEE, MCIDAS, MCM10, MCM2, MCM3, MCM4, MCM8, MCMBP, MDM2, MED23, MED6, METRNL, METTL25, MFGE8, MICALL1, MICOS10-NBL1, MIS18BP1, MKI67, MKNK2, MMP17, MND1, MRPL10, MSH2, MSH6, MSS51, MTSS1, MXD4, MYB, MYBL2, MYO19, N4BP2L2, NAB2, NADSYN1, NCAPG, NCAPH, NDC80, NDRG4, NDST1, NDUFA5, NECTIN4, NEIL3, NEK2, NINJ1, NIPAL1, NKX1-2, NLRP1, NMU, NPAS1, NPHP3, NPIPA2, NRN1L, NT5C2, NTF4, NTN1, NUDT6, NUMB, NUPR1, OAZ3, OR51B4, ORC1, ORC6, PANK1, PARD6G, PARN, PASK, PBX3, PDE4C, PDHB, PEA15, PEAR1, PEG10, PGAP1, PGF, PGPEP1, PHF19, PHLDA3, PHLDB3, PHYHIP, PIERCE1, PIF1, PIGW, PIMREG, PITPNB, PLA2G4B, PLA2G4D, PLCL2, PLCXD2, PLEKHF1, PLK1, PLK2, PLK3, PLK4, PLXNB1, PLXNB3, PMF1-BGLAP, PODXL, POLD4, POLH, PON3, PORCN, PPM1D, PPY, PRC1, PRDM1, PRICKLE4, PRKAB1, PRKAB2, PRKX, PRODH, PRR11, PRRG2, PSRC1, PSTPIP2, PTAFR, PTBP3, PTGER1, PTGES3L-AARSD1, PTPRE, PTPRU, PYDC1, RAB3A, RABL2A, RACGAP1, RAD18, RAD21, RAD51, RAET1L, RASGEF1C, RBAK-RBAKDN, RBM14-RBM4, RDH5, RFC4, RFWD3, RFX5, RGS16, RHBDF1, RHOD, RIIAD1, RIN1, RINL, RNASE1, RNASE4, RNF26, RPL17-C18orf32, RPL36A-HNRNPH2, RPP25, RPS10-NUDT3, RPS27L, RRM2B, RSPH1, RSRP1, RUMY1, RUMY2, RUMY3, RUMY4, S100A5, SACK1D, SACK1F, SCARA3, SCX, SDC1, SDCBP2, SDHAF4, SEC14L1, SELENOP, SERF1A, SERF1B, SERPINB5, SERPINE1, SERPING1, SERTAD1, SESN1, SESTD1, SFN, SFR1, SGO1, SGO2, SGPP2, SHCBP1, SHISA5, SKA1, SKA3, SLBP, SLC23A3, SLC31A2, SLC35G2, SLC43A3, SLC44A5, SLC7A6, SLX1B, SMC1A, SMC4, SMKR1, SMTNL2, SNORC, SNX22, SNX3, SORCS2, SPAG5, SPC24, SPC25, SPDL1, SPNS2, SPOP, SRSF1, SSR3, SSX2IP, STARD8, STIL, STK24, SUGCT, SULF2, SUMO1, SUSD6, SYNJ2BP-COX16, SYPL1, SYT8, SYTL1, TACC3, TAP1, TEDC2, TENT4A, TERT, TEX19, TGFA, THAP12, TICRR, TIGAR, TIGD1, TINCR, TIPIN, TM2D3, TMED7-TICAM2, TMEM191C, TMEM240, TMEM37, TMEM40, TMEM61, TMEM63B, TNFRSF10A, TNFRSF10B, TNFRSF10C, TNFRSF10D, TNFRSF6B, TNFSF9, TNNI2, TOE1, TOP2A, TP53I11, TP53I3, TP53INP1, TP73, TPM3, TPX2, TRA2B, TRAF4, TRAIP, TRAPPC2, TRAPPC3, TRIAP1, TRIM3, TRIM35, TRIM59, TRIM6, TRIM6-TRIM34, TROAP, TTK, TTYH3, TUBA4A, TXNDC5, UBE2C, UBE2D2, UBE2T, UHRF1, ULBP2, UNG, UPK3BL1, URGCP-MRPS24, USP1, USP13, VMO1, WDR62, WDR76, WEE1, XPC, YPEL2, YPEL3, YPEL5, ZBED3, ZBED6, ZBTB2, ZFAND1, ZFYVE1, ZMAT3, ZNF165, ZNF219, ZNF224, ZNF286A, ZNF337, ZNF367, ZNF551, ZNF600, ZNF619, ZNF678, ZNF724, ZNF79, ZNF816-ZNF321P, ZNF823, ZNHIT2
Column: 41389_2020_240_MOESM2_ESM.xls-Tab4_Nutlin3A_DMSO_DEGs-Tab4_Nutlin3A_vs_DMSO_DEGs
Caption: RNA was extracted with RNA extraction kit (Aidlab) according to the manufacturer’s manual. Approximately **1**  Supplemental datasets

Genes (373): ABCA12, ABCG4, ABHD4, ACER2, ACHE, ACSM3, ACTA2, ADAMTS7, ADGRG1, AGRN, AKAP19, AKT2, AMZ2, ANKFY1, ANKRA2, ANLN, ANXA4, AP3S2, APOBEC3C, AREG, ARHGAP11B, ARL6IP1, ARPP19, ARVCF, ASCC3, ASS1, ATAD2, ATF3, ATOSA, BAIAP2L2, BARD1, BAX, BBC3, BEND3, BLOC1S2, BORA, BTBD19, BTC, BTG2, BUB1B, C12orf57, C1GALT1C1, C1QTNF6, C2orf69, C4orf36, CALM2, CARHSP1, CASZ1, CCDC90B, CCNG2, CD70, CD82, CDC20, CDC25C, CDCA2, CDK2AP1, CDK6, CDKN1A, CDKN2C, CDKN3, CDV3, CENPA, CENPE, CENPU, CEP55, CGB7, CHLSN, CHTF8, CIT, CKAP2, CLDN4, CLINT1, CLN8, CLSPN, CMBL, COMMD9, CRELD1, CRLF3, CSNK1G1, CUEDC1, CYFIP2, CYP26B1, DCP1B, DDB2, DDIT4, DEPDC1, DGKA, DLGAP5, DNAJB2, DNM1, DNMT3B, DRAM1, DTL, DUOX1, DUSP14, DUSP5, E2F8, ECHDC2, ECT2, EDEM1, EEPD1, EFNB1, EIF1AD, EPHA2, EPHX4, EPS8L2, ESCO2, EXO1, EZH2, FADS3, FAIM, FAM156B, FAM81A, FANK1, FBXO22, FDXR, FHL2, FOSL1, FOXRED2, FUCA1, FUS, GADD45A, GDF15, GINS3, GJB5, GNG8, GPATCH4, GPATCH8, GPC1, GPR87, GPX1, GRHL3, GRIN2C, GSK3B, GSR, H2BC15, H3C10, H3C6, H4C12, H4C5, HAS3, HES2, HJURP, HMGB2, HMMR, HSPA4L, IFIT1, IKBIP, IL12A, IMPA2, INCENP, INKA2, INPP1, INPP5D, IQANK1, IRF6, ITPK1, ITPKC, IZUMO4, KAZN, KCNJ18, KCNN4, KDM4B, KDM5B, KIF11, KIF15, KIF20B, KIF23, KIFC1, KLF6, KLHDC7A, KRT15, LAMA3, LCN15, LGALS7B, LIAT1, LMNB1, LPIN3, LRP1, LRP10, LSM4, MAD2L1, MAFF, MAFG, MAGOHB, MASTL, MCIDAS, MCM4, MCMBP, MDM2, MED23, METRNL, MICALL1, MIS18BP1, MKI67, MKNK2, MND1, MSH2, MSH6, MTSS1, MYBL2, MYO19, NAB2, NADSYN1, NCAPG, NDRG4, NDST1, NDUFA5, NEIL3, NEK2, NINJ1, NIPAL1, NKX1-2, NLRP1, NMU, NPAS1, NPIPA2, NT5C2, NTN1, NUDT6, NUMB, NUPR1, OAZ3, PANK1, PARD6G, PARN, PBX3, PDE4C, PDHB, PEA15, PEAR1, PGAP1, PGF, PGPEP1, PHF19, PHLDA3, PHYHIP, PITPNB, PLA2G4D, PLCL2, PLCXD2, PLEKHF1, PLK1, PLK2, PLK3, PLK4, PLXNB1, PLXNB3, PMF1-BGLAP, PODXL, POLD4, POLH, PON3, PPM1D, PRC1, PRDM1, PRICKLE4, PRKAB1, PRKAB2, PRKX, PRODH, PRR11, PTBP3, PTPRE, PTPRU, RABL2A, RACGAP1, RASGEF1C, RBAK-RBAKDN, RFC4, RGS16, RHOD, RIN1, RINL, RNASE1, RNASE4, RPS27L, RRM2B, RSRP1, SACK1D, SACK1F, SCARA3, SDC1, SDHAF4, SEC14L1, SERF1A, SERF1B, SERPINB5, SERPINE1, SERTAD1, SESN1, SESTD1, SFN, SHCBP1, SHISA5, SKA1, SKA3, SLC44A5, SLC7A6, SLX1B, SMC1A, SMTNL2, SNX22, SPC24, SPDL1, SPNS2, SRSF1, SSR3, SSX2IP, STARD8, STK24, SUGCT, SULF2, SUMO1, SUSD6, SYPL1, SYT8, SYTL1, TAP1, TENT4A, TGFA, TIGAR, TIGD1, TINCR, TIPIN, TMED7-TICAM2, TMEM191C, TMEM37, TMEM61, TMEM63B, TNFRSF10A, TNFRSF10B, TNFRSF10C, TNFRSF10D, TNFRSF6B, TP53I11, TP53I3, TP53INP1, TP73, TPM3, TPX2, TRA2B, TRAF4, TRAIP, TRAPPC3, TRIAP1, TRIM35, TRIM59, TRIM6, TTK, TTYH3, TXNDC5, UBE2D2, UBE2T, USP1, USP13, WEE1, XPC, ZBED3, ZBTB2, ZFAND1, ZFYVE1, ZMAT3, ZNF219, ZNF224, ZNF337, ZNF367, ZNF551, ZNF600, ZNF619, ZNF678, ZNF79, ZNHIT2
Column: 41389_2020_240_MOESM2_ESM.xls-Tab5_p53_target_DEGs_Nut3-Tab5_p53_target_DEGs_Nut3
Caption: RNA was extracted with RNA extraction kit (Aidlab) according to the manufacturer’s manual. Approximately **1**  Supplemental datasets

Genes (406): ABCA12, ABCG4, ABHD4, ACER2, ACHE, ACSM3, ACTA2, ADAMTS7, ADGRG1, AEN, AGRN, AKAP19, AKT2, AMZ2, ANKFY1, ANKRA2, ANLN, ANXA4, AP3S2, APOBEC3C, ARC, AREG, ARHGAP11B, ARL6IP1, ARPP19, ARVCF, ASCC3, ASS1, ATAD2, ATF3, ATOSA, BAIAP2L2, BARD1, BAX, BBC3, BBS10, BEND3, BLOC1S2, BORA, BTBD19, BTC, BTG2, BUB1B, C12orf57, C1GALT1C1, C1QTNF6, C2orf69, C4orf36, CALM2, CARHSP1, CASZ1, CCDC90B, CCN2, CCNG2, CD70, CD82, CDC20, CDC25C, CDCA2, CDK2AP1, CDK6, CDKN1A, CDKN2C, CDKN3, CDV3, CEBPB, CENPA, CENPE, CENPU, CEP55, CGB7, CHLSN, CHTF8, CIT, CKAP2, CLDN4, CLINT1, CLN8, CLSPN, CMBL, CMTM4, COMMD9, CRELD1, CRLF3, CSNK1G1, CUEDC1, CYFIP2, CYP26B1, CYP4F3, DCP1B, DDB2, DDIT4, DEPDC1, DGKA, DLGAP5, DNAJB2, DNM1, DNMT3B, DRAM1, DTL, DUOX1, DUSP14, DUSP5, E2F7, E2F8, ECHDC2, ECT2, EDEM1, EEF2KMT, EEPD1, EFNB1, EIF1AD, EPHA2, EPHX4, EPS8L2, ESCO2, EXO1, EZH2, FADS3, FAIM, FAM156B, FAM81A, FANK1, FBXO22, FDXR, FHL2, FOSL1, FOXRED2, FUCA1, FUS, GADD45A, GDF15, GINS3, GJB5, GNB1L, GNG8, GPATCH4, GPATCH8, GPC1, GPR87, GPX1, GRHL3, GRIN2C, GSK3B, GSR, H1-0, H2BC15, H3C10, H3C6, H4C12, H4C5, HAS3, HES2, HJURP, HMGB2, HMMR, HSPA4L, ICOSLG, IFIT1, IKBIP, IL12A, IMPA2, INCENP, INKA2, INPP1, INPP5D, IQANK1, IRF6, ITPK1, ITPKC, IZUMO4, KAZN, KCNAB2, KCNG1, KCNJ18, KCNN4, KDM4B, KDM5B, KIF11, KIF15, KIF20B, KIF23, KIFC1, KLF6, KLHDC7A, KRT15, LAMA3, LATS2, LCN15, LGALS7B, LIAT1, LMNB1, LPIN3, LRP1, LRP10, LRRCC1, LSM4, MAD2L1, MAFF, MAFG, MAGOHB, MASTL, MCIDAS, MCM4, MCMBP, MDM2, MED23, METRNL, MICALL1, MIS18BP1, MKI67, MKNK2, MND1, MSH2, MSH6, MTPN, MTSS1, MYBL1, MYBL2, MYO19, NAB2, NADSYN1, NCAPG, NDRG4, NDST1, NDUFA5, NEIL3, NEK2, NINJ1, NIPAL1, NKX1-2, NLRP1, NMU, NPAS1, NPIPA2, NPIPA7, NT5C2, NTN1, NUDT6, NUMB, NUPR1, OAZ3, PANK1, PARD6G, PARN, PBX3, PDE4C, PDHB, PEA15, PEAR1, PGAP1, PGF, PGPEP1, PHF19, PHLDA3, PHYHIP, PIDD1, PITPNB, PLA2G4D, PLCL2, PLCXD2, PLEKHF1, PLK1, PLK2, PLK3, PLK4, PLXNB1, PLXNB3, PMF1-BGLAP, PODXL, POLD4, POLH, PON3, PPM1D, PRC1, PRDM1, PRICKLE4, PRKAB1, PRKAB2, PRKX, PRODH, PRR11, PTBP3, PTPRE, PTPRU, RABL2A, RACGAP1, RASGEF1C, RBAK-RBAKDN, RFC4, RGS16, RHOD, RIN1, RINL, RNASE1, RNASE4, RNF19B, RPS27L, RRAD, RRM2B, RSRP1, RUMY4, SACK1D, SACK1F, SCARA3, SDC1, SDC4, SDHAF4, SEC14L1, SERF1A, SERF1B, SERPINB5, SERPINE1, SERTAD1, SESN1, SESN2, SESTD1, SFN, SHCBP1, SHISA5, SINHCAF, SKA1, SKA3, SLC44A5, SLC6A9, SLC7A6, SLX1B, SMC1A, SMTNL2, SNX22, SPC24, SPDL1, SPNS2, SRSF1, SSR3, SSX2IP, STARD8, STK24, SUGCT, SULF2, SUMO1, SUSD6, SYPL1, SYT8, SYTL1, TAP1, TENT4A, TGFA, TIGAR, TIGD1, TINCR, TIPE1, TIPIN, TLR3, TMED7-TICAM2, TMEM191C, TMEM37, TMEM61, TMEM63B, TNFRSF10A, TNFRSF10B, TNFRSF10C, TNFRSF10D, TNFRSF6B, TP53I11, TP53I3, TP53INP1, TP73, TPD52, TPM3, TPX2, TRA2B, TRAF4, TRAIP, TRAPPC3, TRIAP1, TRIB3, TRIM35, TRIM59, TRIM6, TTK, TTYH3, TXNDC5, UBE2D2, UBE2T, USP1, USP13, WEE1, XPC, ZBED3, ZBTB2, ZFAND1, ZFPM1, ZFYVE1, ZMAT3, ZNF219, ZNF224, ZNF337, ZNF367, ZNF469, ZNF551, ZNF600, ZNF619, ZNF678, ZNF79, ZNHIT2
Column: 41389_2020_240_MOESM2_ESM.xls-Tab6_all_p53_target_genes-Unnamed_1
Caption: RNA was extracted with RNA extraction kit (Aidlab) according to the manufacturer’s manual. Approximately **1**  Supplemental datasets

Genes (237): ABCA12, ABCG4, ABHD4, ACER2, ACHE, ACTA2, ADAMTS7, ADGRG1, AEN, AGRN, AKAP19, AMZ2, ANKRA2, ANLN, ANXA4, APOBEC3C, ARC, ARL6IP1, ARVCF, ASCC3, ASS1, ATAD2, ATF3, ATOSA, BAX, BBC3, BLOC1S2, BORA, BTBD19, BTG2, BUB1B, CCDC90B, CCN2, CCNG2, CD70, CD82, CDC20, CDC25C, CDK6, CDKN1A, CENPA, CENPU, CGB7, CIT, CLN8, CMBL, CMTM4, CSNK1G1, CUEDC1, CYFIP2, CYP4F3, DCP1B, DDB2, DDIT4, DGKA, DLGAP5, DNAJB2, DNMT3B, DRAM1, DUOX1, DUSP14, DUSP5, E2F7, E2F8, ECT2, EDEM1, EFNB1, EPHA2, EPS8L2, ESCO2, EXO1, EZH2, FADS3, FAIM, FAM81A, FBXO22, FDXR, FHL2, FOSL1, FUCA1, FUS, GADD45A, GDF15, GJB5, GPATCH8, GPC1, GPR87, GPX1, GRHL3, GRIN2C, GSK3B, GSR, H3C10, H3C6, HES2, HJURP, HMMR, HSPA4L, ICOSLG, IFIT1, IKBIP, IMPA2, INCENP, INKA2, INPP1, INPP5D, IRF6, ITPKC, KCNAB2, KCNN4, KDM4B, KIF15, KIF20B, KIFC1, KLHDC7A, KRT15, LAMA3, LATS2, LMNB1, LPIN3, LRP1, LRP10, MAGOHB, MCM4, MDM2, MED23, METRNL, MICALL1, MKI67, MKNK2, MSH2, MSH6, MYBL1, NADSYN1, NDRG4, NDUFA5, NEK2, NINJ1, NLRP1, NMU, NTN1, NUPR1, PANK1, PARD6G, PBX3, PDE4C, PGAP1, PGF, PGPEP1, PHLDA3, PIDD1, PLA2G4D, PLCL2, PLCXD2, PLEKHF1, PLK1, PLK2, PLK3, PLK4, PLXNB1, PLXNB3, PODXL, POLH, PON3, PPM1D, PRC1, PRDM1, PRKAB1, PRKAB2, PRKX, PRODH, PRR11, PTPRE, PTPRU, RABL2A, RACGAP1, RFC4, RGS16, RHOD, RIN1, RINL, RNF19B, RPS27L, RRAD, RRM2B, SCARA3, SDC1, SDC4, SERPINB5, SERPINE1, SERTAD1, SESN1, SESN2, SFN, SLC44A5, SLC7A6, SMC1A, SPDL1, SSR3, SUGCT, SULF2, SUSD6, SYT8, SYTL1, TAP1, TGFA, TIGAR, TIPE1, TIPIN, TLR3, TMEM63B, TNFRSF10A, TNFRSF10B, TNFRSF10C, TNFRSF10D, TP53I11, TP53I3, TP53INP1, TP73, TPD52, TRAF4, TRIAP1, TRIM35, TTYH3, UBE2D2, UBE2T, WEE1, XPC, ZFPM1, ZFYVE1, ZMAT3, ZNF219, ZNF337, ZNF367, ZNF600, ZNF79, ZNHIT2
Column: 41389_2020_240_MOESM2_ESM.xls-Tab6_all_p53_target_genes-Unnamed_2
Caption: RNA was extracted with RNA extraction kit (Aidlab) according to the manufacturer’s manual. Approximately **1**  Supplemental datasets

Genes (856): AACS, ABCA12, ABCA3, ABHD2, ABHD4, ABL1, ACAD10, ACHE, ACOT8, ACOX2, ACTA2, ACYP1, ADAMTS14, ADAMTS7, ADGRB1, ADORA1, ADSS1, AFG2A, AIFM3, AJM1, AKR1C3, ANAPC13, ANGPTL6, ANK1, ANKRD24, ANKRD33B, ANKRD63, ANLN, ANP32B, ANXA1, APC2, APH1B, APLP1, APOBEC3D, APOL2, APOLD1, ARHGAP11A, ARHGAP11B, ARHGAP42, ARHGDIB, ARHGEF9, ARL6IP1, ARMC12, ARMCX3, ARRDC4, ARSG, ARVCF, ASAH2B, ASF1B, ASPSCR1, ATAD2, ATAD5, ATOSA, ATP9A, ATXN3, AURKA, AURKB, AVEN, B3GNT5, B9D2, BARD1, BBC3, BCAS3, BCL2L12, BIK, BLM, BORA, BRI3BP, BRIP1, BST2, BTBD19, BTG2, C17orf100, C1QL1, C1QTNF6, C1RL, C1orf53, C21orf58, C5orf63, C6orf52, C8G, CA11, CACNB3, CALCOCO1, CAMK2N2, CAPN3, CAPS, CASP7, CCDC102A, CCDC159, CCDC163, CCDC183, CCDC82, CCDC9B, CCNA2, CCNB3, CCNE2, CD24, CD300C, CD58, CD7, CD70, CDC20, CDC25A, CDC25B, CDC45, CDC6, CDC7, CDCA2, CDCA3, CDCA4, CDCA5, CDCA7, CDCP1, CDH15, CDK14, CDK2, CDKN2A, CDKN2C, CDS1, CDT1, CEACAM19, CEL, CENPA, CENPF, CENPO, CENPU, CEP55, CERCAM, CGN, CHAC1, CHAF1A, CHAF1B, CHAMP1, CHD5, CHRD, CHRNA5, CHST2, CIMAP1B, CIP2A, CITED1, CKAP2L, CKMT1A, CKS1B, CLDN4, CLIC3, CLSPN, CLSTN3, CMTM4, CNTNAP1, CORIN, CPA4, CPE, CPQ, CRYBB3, CRYGS, CRYL1, CSPG5, CTF1, CTNS, CTSV, CXCL1, CXCL8, CXCR2, CXXC5, CYP4F2, DBF4B, DCK, DCLRE1B, DDIAS, DDX11, DEAF1, DEDD2, DENND5B, DEPP1, DES, DGCR6, DHCR7, DHDH, DHRS12, DHRS13, DHRS2, DLL4, DMAC2L, DMBX1, DNA2, DNAJB5, DNAJC9, DOCK6, DOLPP1, DPYSL4, DPYSL5, DRC12, DSCC1, DSN1, DTL, DUSP7, DUSP8, DZIP1L, E2F1, E2F2, E2F7, E2F8, ECM1, EFCAB11, EHBP1, EIF1AD, EIF3F, EIF4G3, EIF5A2, ELK3, ELMO3, EMC10, EME1, EME2, EMID1, EPHB3, EPPK1, ERG28, ERICH2, ERMAP, ESCO2, ESPL1, ETFRF1, EVI5L, EXO1, EZH2, F10, FAAP24, FABP6, FAM111B, FAM124A, FAM171B, FAM216A, FAM25A, FAM78A, FANCA, FANCB, FANCD2, FANCE, FANCG, FANCI, FANK1, FBXO5, FBXO6, FCF1, FCRLB, FGD4, FGF17, FHIT, FKBP7, FLRT1, FN3K, FNDC11, FNDC4, FOXM1, FOXP1, FRAT2, FSD1, FUOM, FXYD1, GAA, GAB2, GABRD, GABRQ, GALNT14, GAN, GANAB, GARIN5A, GARNL3, GBX1, GCAT, GDA, GDF9, GDPD5, GEM, GGACT, GINS1, GINS2, GINS3, GIPR, GLI2, GLIS2, GNG13, GNG4, GOLT1A, GPER1, GPR63, GRHL3, GRID2IP, GRIK5, GRIN2C, GRK6, GRWD1, GSTZ1, GTF2F1, GXYLT2, H1-10, H2AC20, H2AX, H2BC11, H4C3, H4C4, H4C5, HABP4, HASPIN, HAUS7, HES2, HEXIM2, HHAT, HIPK1, HJURP, HLX, HMGA1, HMGB2, HMGCR, HMOX1, HOXA1, HOXA13, HOXD4, HOXD8, HPCAL4, HPX, HSD11B1L, HTR1D, HYI, HYLS1, ICA1, ICAM5, IDUA, IFI27, IFNLR1, IFT27, IFT56, IL17B, IL17RB, IL22RA1, IMMP1L, IMPDH1, INKA2, INTS6L, IRAG1, IRF7, ISOC1, ITGA2, ITPKA, ITPRIPL1, JAK3, JRKL, JUN, KANK3, KCNK5, KCNQ1, KCNS3, KCTD6, KDM7A, KDM8, KHK, KIAA1217, KIF14, KIF18B, KIF23, KIF24, KIF2C, KLHL24, KLHL30, KLHL35, KLK5, KLRC2, KREMEN2, KRT20, KRT32, KRT81, KRT86, KRTAP2-3, KRTAP3-1, KRTAP5-1, L3MBTL1, LAMC3, LAMP3, LATS2, LBR, LBX2, LGALS9, LGI3, LHB, LHX2, LIN52, LIN7A, LMBRD1, LMF1, LMNB1, LMO7, LNP1, LPXN, LRIG3, LRP11, LRP1B, LRP4, LRRC45, LRRC73, LRRC75A, LRRC8B, LRTOMT, LTC4S, LTK, LY6K, LYL1, LYNX1, LYRM9, MAD2L1, MAFB, MAGEE1, MAMSTR, MAP1A, MAP2, MAP3K10, MAP3K20, MAP3K3, MAST1, MASTL, MB, MBOAT1, MBOAT2, MCAT, MCM10, MCM2, MCM3, MCM4, MCM5, MCM6, MCM7, MDFIC, MED11, MED28, MED9, MEF2C, MEIS3, MELK, MELTF, METTL4, MEX3A, MFAP3L, MIS18BP1, MKI67, MKLN1, MMP14, MND1, MORN1, MORN4, MPZ, MR1, MROH6, MRPL11, MSH6, MSLN, MSRA, MTFR2, MUC20, MXRA8, MYBL1, MYBL2, MYL5, MYO15B, MYO7A, MYOM3, MYPOP, MZF1, NAA38, NADSYN1, NANOS1, NCAPG2, NCAPH, NDRG4, NEBL, NEIL3, NEK2, NET1, NFKBIA, NICOL1, NINL, NKX2-8, NKX3-2, NLGN3, NLRP1, NMB, NOXA1, NPAS1, NPIPB11, NPIPB4, NPM2, NTN4, NUDT14, NUP188, NUPR1, NXPH4, OAS3, OGFR, OLFM2, OMP, ORC1, ORC6, ORM1, OSBPL5, OSR2, OVOL1, P2RY2, PA2G4, PABIR3, PALM, PANO1, PANX2, PARD6B, PARP2, PASK, PATL1, PAX6, PBK, PBX3, PCED1A, PDGFA, PDGFB, PDZD7, PEG10, PEX6, PGAM2, PGLS, PGM2L1, PHGDH, PHLPP1, PIK3R3, PIM1, PIMREG, PIP4P1, PKIB, PKMYT1, PLA2G7, PLCD1, PLCD3, PLEKHA6, PLEKHB1, PLEKHG2, PLPP6, PMCH, PNPLA5, PNRC1, POLA2, POLD3, POLD4, POLE, POLE2, POLQ, POLR2J3, POLR3K, PON3, POPDC3, PPIP5K2, PPL, PPM1N, PPP1R1B, PPP4R4, PRAF2, PRC1, PRF1, PRIM1, PRIM2, PRIMPOL, PRKAR1B, PRMT6, PROS1, PRPF4, PRPH, PRR11, PRSS16, PRXL2A, PRXL2B, PSMC3IP, PTCH2, PTGES2, PTK6, PTPN21, PTRH1, RAB37, RAB40A, RAB5B, RABAC1, RAD51, RAD51AP1, RAD51B, RAD54L, RADIL, RAMP1, RASGRF1, RBL1, RBP5, RDM1, RECQL4, REEP2, RELL1, REP15, RFC2, RFC3, RFC4, RFC5, RFTN1, RGS16, RGS19, RHBDL3, RHEBL1, RHOB, RIBC2, RIMS3, RINL, RITA1, RLF, RMI1, RMI2, RNASE1, RNASEH2B, RNF144A, RNF223, RNF32, ROR1, RPA3, RPS17, RRAD, RRM2, RSPH1, RTKN2, RTL5, RTN4R, RUMY2, RUMY3, RUNDC3B, RUSC1, SCAMP2, SCAPER, SCARF1, SCARF2, SCNN1D, SDHAF4, SECTM1, SELPLG, SEMA3A, SEMA4B, SERINC1, SERPINI1, SGF29, SGO1, SH3BGR, SH3BP1, SHC2, SHCBP1, SHFL, SIMC1, SIVA1, SKA1, SKA3, SLC16A13, SLC18A2, SLC1A4, SLC22A17, SLC25A20, SLC26A1, SLC27A2, SLC27A5, SLC29A1, SLC2A9, SLC30A3, SLC35A4, SLC35D1, SLC36A1, SLC38A3, SLC67A1, SLC68A1, SLC7A5, SLC7A8, SLC9A3, SLC9D1, SMARCA2, SMIM1, SMIM10L2A, SMIM13, SMIM22, SMIM5, SNCG, SNTB2, SNX9, SOCS3, SOX15, SOX4, SPATA24, SPATA7, SPC24, SPC25, SPDL1, SPEN, SPRN, SPRY1, SPTSSB, SRPX2, STAC3, STARD4, STC1, STC2, STIL, STK33, STRA6, STX12, SUGCT, SULT1A1, SUV39H1, SYNE2, SYNGR3, SYP, SYT12, SYT5, TAFA3, TAGLN, TAP2, TBC1D19, TBC1D9, TCN1, TCN2, TEDC2, TERT, TFAP2E, TFPI, TGFBR3, TGFBR3L, TGM2, THAP10, THSD1, THSD4, TICRR, TIGD3, TIMM50, TK1, TLCD3A, TLE5, TLE6, TLR3, TMC4, TMC6, TMCC2, TMED6, TMEM109, TMEM117, TMEM126A, TMEM200B, TMEM201, TMEM219, TMEM221, TMEM225B, TMEM229B, TMEM255B, TMEM37, TMEM40, TMEM63C, TMEM88, TMEM97, TMTC2, TNFAIP3, TNNC1, TNNT2, TONSL, TP53I3, TP73, TPGS1, TRAF5, TRAIP, TRAPPC6A, TRERF1, TRIM47, TRIM73, TRIML2, TROAP, TRPM4, TSACC, TSHZ1, TTC5, TUBB, TUBB4B, TUBD1, TXK, UBE2N, UBE2T, UCN, UCP2, UHRF1, UNC5CL, UNG, UPK1A, USP1, USP37, VAV1, VGLL4, VPREB3, VSIG10, VSIG10L, VWCE, WASF2, WASF3, WDHD1, WDR62, WDR76, WEE1, XRCC3, YBX2, YJEFN3, YPEL3, YPEL5, ZBED4, ZBTB5, ZDHHC1, ZFP90, ZGRF1, ZKSCAN1, ZMYND10, ZNF121, ZNF219, ZNF224, ZNF225, ZNF248, ZNF267, ZNF302, ZNF33A, ZNF358, ZNF367, ZNF383, ZNF397, ZNF467, ZNF468, ZNF496, ZNF543, ZNF554, ZNF577, ZNF585B, ZNF587, ZNF596, ZNF616, ZNF619, ZNF629, ZNF678, ZNF680, ZNF684, ZNF708, ZNF747, ZNF766, ZNF783, ZNF784, ZNF789, ZNF791, ZNF83, ZNF875, ZSWIM9
Column: 41389_2020_240_MOESM2_ESM.xls-Tab7_siGLIS2_DEGs-Tab7_siGLIS2_DEGs
Caption: RNA was extracted with RNA extraction kit (Aidlab) according to the manufacturer’s manual. Approximately **1**  Supplemental datasets

Genes (92): ABCA12, ABHD4, ACHE, ACTA2, ADAMTS7, ANLN, ARHGAP11B, ARL6IP1, ARVCF, ATAD2, ATOSA, BARD1, BBC3, BORA, BTBD19, BTG2, C1QTNF6, CD70, CDC20, CDCA2, CDKN2C, CENPA, CENPU, CEP55, CLDN4, CLSPN, CMTM4, DTL, E2F7, E2F8, EIF1AD, ESCO2, EXO1, EZH2, FANK1, GINS3, GRHL3, GRIN2C, H4C5, HES2, HJURP, HMGB2, INKA2, KIF23, LATS2, LMNB1, MAD2L1, MASTL, MCM4, MIS18BP1, MKI67, MND1, MSH6, MYBL1, MYBL2, NADSYN1, NDRG4, NEIL3, NEK2, NLRP1, NPAS1, NUPR1, PBX3, POLD4, PON3, PRC1, PRR11, RFC4, RGS16, RINL, RNASE1, RRAD, SDHAF4, SHCBP1, SKA1, SKA3, SPC24, SPDL1, SUGCT, TLR3, TMEM37, TP53I3, TP73, TRAIP, UBE2T, USP1, WEE1, ZNF219, ZNF224, ZNF367, ZNF619, ZNF678
Column: 41389_2020_240_MOESM2_ESM.xls-Tab8_siGLIS2_DEG_overlap_p53-Tab8_siGLIS2_DEG_overlap_p53
Caption: RNA was extracted with RNA extraction kit (Aidlab) according to the manufacturer’s manual. Approximately **1**  Supplemental datasets

Genes (104): ACAD10, ACHE, ACOT8, ADGRB1, ANK1, ANKRD63, APH1B, ARSG, ASPSCR1, BBC3, BIK, BTG2, C1QTNF6, CA11, CACNB3, CALCOCO1, CASP7, CCDC102A, CD7, CERCAM, CPE, CRYL1, DHRS12, DOCK6, DUSP8, ELMO3, EMC10, EPPK1, FABP6, FCRLB, GAA, GAB2, GANAB, GDPD5, GIPR, GOLT1A, GPER1, GRIN2C, HABP4, HES2, HEXIM2, IDUA, JUN, KLHL24, KREMEN2, LATS2, LGALS9, LTC4S, LTK, MAP3K10, MB, MEIS3, MROH6, MSLN, MSRA, MUC20, MYO15B, NANOS1, NICOL1, NOXA1, NPAS1, NPM2, NUDT14, OGFR, OSBPL5, PDZD7, PEX6, PGLS, PIK3R3, PNRC1, POLD4, POLR2J3, PPP1R1B, PRF1, PRKAR1B, PTK6, RAB37, RHOB, RNF223, RUNDC3B, SECTM1, SHFL, SLC25A20, SLC67A1, SMIM1, SNCG, SOX4, SPATA24, SPRY1, SYT5, TBC1D9, TGFBR3L, TLE5, TLE6, TMEM219, TMEM221, UCP2, VAV1, VGLL4, ZNF467, ZNF543, ZNF554, ZNF629, ZNF791
Column: 41389_2020_240_MOESM2_ESM.xls-Tab9_siG2-UP_GLIS2_target_genes-Table_9_Up-regulated_genes_after_GLIS2_knockdown_and_adjacent_to_GLIS2_binding_sites
Caption: RNA was extracted with RNA extraction kit (Aidlab) according to the manufacturer’s manual. Approximately **1**  Supplemental datasets

Genes (47): ABHD2, APOLD1, ARHGAP11A, ARHGAP11B, ARL6IP1, ATAD2, CD58, CDCP1, CHAC1, CLSPN, DHCR7, ELK3, EPHB3, FGD4, GAN, GBX1, GEM, GRHL3, HYLS1, ISOC1, KCNS3, LAMP3, LRRC8B, MBOAT1, MED28, MKI67, MKLN1, MND1, MYBL1, NCAPG2, RAB5B, SCAMP2, SLC1A4, SLC29A1, SLC35D1, SLC7A5, SNTB2, SPEN, STARD4, STC2, TGFBR3, TGM2, TMEM97, UBE2N, USP37, VSIG10, WASF2
Column: 41389_2020_240_MOESM2_ESM.xls-Tab10_siG2-Down_G2_target_genes-Table_10_Down-regulated_genes_after_GLIS2_knockdown_and_adjacent_to_GLIS2_binding_sites
Caption: RNA was extracted with RNA extraction kit (Aidlab) according to the manufacturer’s manual. Approximately **1**  Supplemental datasets

Paper: PMC7264249
